Gene lists read by software from the paper's tables and supplementary files (Rummagene). Names were converted to human gene symbols, whatever the organism studied; row order is not kept.

Genes (1331): ABAT, ABCB4, ABCC5, ABCG2, ABHD17B, ABI2, ABI3BP, ACAA2, ACADSB, ACIN1, ACKR2, ACOT12, ACTN4, ACTR1B, ACTR2, ACVR2A, ADAM23, ADCY1, ADCYAP1, ADGRF5, ADGRG1, ADNP, ADORA1, ADPGK, ADRA1D, AFF1, AGAP1, AGBL3, AGER, AGRN, AHCTF1, AK4, AKAIN1, AKAP6, AKAP8, AKT3, ALDH16A1, ALDH18A1, ALDOC, ALKBH5, ALMS1, AMFR, AMIGO1, AMZ2, ANK3, ANKDD1A, ANKH, ANKRD10, ANKRD11, ANKRD12, ANKRD28, ANKRD33B, ANKRD34B, ANKRD40, ANKRD52, ANKRD6, ANKRD62, ANO3, ANXA1, AOX1, AP1AR, AP1G2, AP2A2, AP2B1, AP3M2, AP5Z1, APBA1, APC, APLN, APOLD1, AQP4, ARF1, ARFGEF3, ARHGAP10, ARHGAP18, ARHGAP23, ARHGAP29, ARHGAP44, ARHGAP6, ARHGDIB, ARHGEF4, ARID4A, ARID4B, ARL2BP, ARRB1, ARX, ASB1, ASB8, ASGR1, ASPG, ASPN, ASPNAT, ASPSCR1, ATAD2B, ATF2, ATF6, ATG7, ATM, ATOSA, ATOSB, ATP6V0E2, ATP9A, ATRNL1, ATRX, ATXN1L, ATXN2, B3GALT1, B4GALT5, BAALC, BAG5, BAZ1B, BBS4, BCAN, BCAT1, BCL2L2, BCL7A, BCLAF1, BDH1, BEGAIN, BEND3, BEND6, BFAR, BICD1, BIRC6, BLTP1, BRCA2, BRD10, BRD2, BRINP3, BRIP1, BRSK1, BSDC1, BSPRY, BTN2A2, C11orf71, C1QA, C1QL3, C2CD5, C3orf70, C5orf63, C6orf47, CABP1, CACNA1D, CACNA2D1, CADM4, CALD1, CALM3, CAMK2N2, CAMKK2, CAMSAP2, CAP2, CAPNS1, CASP8AP2, CATSPERD, CBFA2T3, CBLN2, CC2D2A, CCAR1, CCDC180, CCDC30, CCDC32, CCDC57, CCDC62, CCDC66, CCDC68, CCDC8, CCDC9, CCDC93, CCER2, CCNF, CCNL1, CCNT1, CCNT2, CCNY, CCSAP, CD2AP, CD34, CDC42EP1, CDCA3, CDIP1, CDK2AP1, CDK4, CDK5R1, CDS1, CENPB, CENPC, CEP162, CEP250, CEP290, CEP295, CEP83, CEP95, CFAP36, CFAP54, CFAP69, CFAP96, CHAF1A, CHD6, CHKA, CHMP4C, CHP1, CHRM1, CHRNA3, CHRNB2, CHST2, CIART, CIBAR1, CIITA, CISD2, CLCF1, CLCN4, CLDN5, CLEC12A, CLEC1A, CLIP1, CLIP2, CLIP3, CLK1, CLK4, CLMN, CLP1, CLPTM1, CLSTN1, CLSTN2, CMIP, CMTM4, CNN2, CNNM1, CNOT7, CNTN1, CNTN2, CNTRL, COL11A1, COL17A1, COL23A1, COL27A1, COL5A2, COL6A2, COLQ, CORO2B, COX6B1, CPAP, CPED1, CPLANE1, CPLX1, CPLX2, CPTP, CRACD, CRHBP, CRK, CROCC, CROT, CRYAB, CS, CSPG5, CSPP1, CSTF2, CTBP1, CTBP2, CTDSP1, CTDSP2, CTIF, CTNNA2, CTNNAL1, CTSS, CTTNBP2, CWC22, CWF19L2, CXCL12, CXXC5, CYB561A3, CYB5D2, CYP2U1, DAB1, DAD1, DARS1, DAZAP2, DBF4, DCLRE1C, DDB1, DDC, DDHD2, DDO, DDX23, DDX3Y, DDX42, DEGS1, DENND11, DENND4A, DESI1, DESI2, DFFB, DGCR8, DGKA, DHX33, DHX36, DHX57, DIRAS1, DIRAS2, DKC1, DKK3, DLL3, DMD, DMXL1, DNAAF4, DNAI2, DNAJA4, DNAJC2, DNAJC3, DNHD1, DOCK11, DOP1A, DPYSL2, DPYSL3, DRC4, DROSHA, DSC2, DSCAM, DST, DTNA, DUSP28, DUSP4, DUSP8, DYNC1I2, DYNC2H1, DYNLT5, DZANK1, DZIP3, ECE1, ECHDC2, ECM1, EEA1, EFCAB6, EFEMP2, EFHD2, EFNA3, EFR3B, EGR3, EHD3, EIF3A, EIF3E, EIF4EBP2, EIF4G1, EIF4G3, EIF4H, EIF5B, ELMO1, ELN, EML1, EML4, EML5, EMX2, ENDOD1, ENOX2, ENPP4, ENTPD5, ENTR1, EPM2AIP1, EPN1, ERBB3, ERCC6L2, ERI2, ERO1A, ESYT3, ETNK1, ETV5, EWSR1, EXOC8, EXOSC8, EXTL3, F8, FA2H, FADD, FADS6, FAIM, FAM135A, FAM168A, FAM168B, FAM181B, FAM193B, FAM219A, FAM221A, FAM227A, FAM241A, FBXL18, FBXL20, FBXO11, FBXO21, FBXO25, FBXO41, FBXO45, FBXO8, FBXW8, FCHO1, FGD2, FGL2, FLNB, FLT3LG, FLYWCH1, FMO4, FNBP4, FNDC5, FOXF1, FOXJ3, FOXN3, FOXO3, FOXO4, FRA10AC1, FRRS1, FRRS1L, FSAF1, FSCN1, FSIP1, FXR1, FZD9, FZR1, G2E3, GABRA3, GALNT16, GALNT17, GALNT2, GALNT9, GAPDH, GARNL3, GART, GAS2L1, GATAD1, GATAD2A, GATM, GBA2, GCKR, GDPD2, GFOD1, GHITM, GHR, GIGYF2, GIPC2, GIPR, GIT1, GJB2, GKAP1, GLT1D1, GLT8D1, GLUL, GNA12, GNAI1, GNB1, GNB5, GNL2, GNL3, GOLGB1, GPATCH8, GPCPD1, GPD1, GPR137C, GPR176, GPR37L1, GPR62, GPRASP2, GRB2, GREB1L, GRIA1, GRIA2, GRIA3, GRIK2, GRIPAP1, GRK3, GRM5, GSTO2, GTF3C3, GTPBP4, GUCY1A1, H1-2, H3-3A, HABP4, HAPLN1, HAPLN3, HARS2, HAUS2, HCAR1, HCRTR1, HDAC7, HEPACAM, HERC1, HERC6, HFM1, HGSNAT, HIPK3, HK1, HLA-DOA, HLTF, HMGCLL1, HMGN5, HNRNPH1, HNRNPU, HOMER1, HOOK1, HPGDS, HPN, HRH1, HS3ST1, HSF2, HSPA8, HTATSF1, HTR5A, HTRA1, HYCC2, HYOU1, IDUA, IFT122, IFT22, IGDCC4, IGFLR1, IKBIP, IL13RA1, IMPACT, INF2, INPP5D, INPP5F, INSC, INSYN1, INTS13, INTS6L, INTS8, INVS, IPCEF1, IPO7, IQSEC1, IQUB, IRAG1, ISLR2, ISOC1, ITGA8, ITSN2, JADE2, JAK2, JAKMIP2, JMJD1C, JPH3, KALRN, KATNAL1, KBTBD11, KCNA6, KCNAB2, KCNF1, KCNH6, KCNJ10, KCNK15, KCNQ2, KCNS2, KCNT1, KDM5D, KDM6A, KIAA0586, KIAA0753, KIAA1614, KIF1C, KIF3C, KIF5A, KIT, KLC2, KLF12, KLF9, KLHDC10, KLHDC7A, KLHL4, KLK7, KLRB1, KMT2E, KMT5C, KPNA6, KRABD3, KTN1, L1CAM, LAMA2, LANCL2, LAS1L, LASP1, LDLRAD1, LETM1, LGR6, LHFPL4, LHX2, LINGO3, LITAF, LMO7, LNP1, LONRF2, LONRF3, LPCAT2, LPGAT1, LPIN3, LRATD1, LRFN1, LRG1, LRRC1, LRRC41, LRRC43, LRRK2, LTBP2, LTK, LTN1, LUC7L3, LUM, LVRN, LYNX1, LYPD6, LYSMD1, LYST, LYVE1, LYZL4, MACF1, MACIR, MAG, MAGEA10, MAGIX, MAL, MAN2B2, MANEAL, MAP2K3, MAP3K10, MAP6D1, MAP7D2, MAPK12, MAPK1IP1L, MAPK8IP1, MAPKAPK2, MAPRE2, MARCHF5, MARCHF6, MATCAP2, MATR3, MBNL1, MBNL2, MBP, MCMDC2, MCTP1, MDH1, MDM4, MDN1, MED15, MEF2D, MEI4, MEST, METAP2, MFAP5, MFSD2A, MGAT3, MGAT5, MGLL, MGRN1, MICAL2, MIEF1, MIF, MISO1, MIX23, MKS1, MLC1, MLEC, MN1, MOBP, MON1A, MORC3, MRGBP, MRGPRF, MRPL43, MRPL51, MSANTD1, MSH6, MTCL2, MTIF2, MTMR7, MTPN, MVB12B, MX1, MYCBP2, MYEF2, MYH11, MYH9, MYLK, MYO1B, MYO9A, MYOM1, MYOM3, MYPOP, MZF1, N4BP2, N4BP3, NAA15, NANOS3, NAP1L4, NBEAL1, NCCRP1, NCF1, NDEL1, NDRG1, NDRG3, NDST1, NEBL, NEGR1, NEMF, NEO1, NEURL1B, NEXN, NFE2L1, NFXL1, NHSL3, NIPAL3, NKAIN1, NKTR, NKX2-2, NLGN1, NMRAL1, NNAT, NOC4L, NOP58, NOS1, NPAS4, NPAT, NPTX1, NR1D2, NR2C1, NRCAM, NRIP3, NTMT2, NTN1, NTPCR, NTRK2, NUAK1, NUCB2, NUCKS1, NUDT9, NUP214, NUP50, NWD2, OAZ2, OFD1, OGN, OLFML2A, OLIG1, OLIG2, OPCML, OR51E2, ORC2, ORC4, ORMDL3, OSBPL6, OSR1, OTUD3, OTULIN, P2RX1, P2RX3, P3H3, P4HA3, PACS2, PARG, PARN, PARP10, PAXBP1, PCDH1, PCDH10, PCDHB14, PCDHB5, PCDHGA9, PCDHGC3, PCF11, PCGF6, PCM1, PCMTD1, PCMTD2, PCYOX1, PDE4D, PDK1, PDK2, PDZD11, PEAK1, PECR, PELP1, PER3, PEX16, PEX5L, PFN2, PGGT1B, PGP, PHF20L1, PHF6, PHF8, PHYHIP, PIK3C2A, PIP4K2A, PIP4K2B, PKIA, PKM, PKP3, PLA2G3, PLAG1, PLAGL1, PLCG1, PLCXD2, PLEKHA5, PLEKHB1, PLEKHB2, PLEKHM2, PLEKHN1, PLEKHS1, PLGRKT, PLIN4, PLPP2, PLPP6, PLPPR3, PLXNA3, PMPCA, PNISR, PNMA8B, PNN, POLB, POLDIP2, POLDIP3, POLG, POLR2I, POPDC2, POT1, POU2AF2, PPFIA1, PPFIBP1, PPID, PPIG, PPM1A, PPM1F, PPM1H, PPM1L, PPP1R12A, PPP1R16A, PPP1R16B, PPP1R1C, PPP2R2C, PPP3CA, PPP3CB, PPP4R3A, PRDM6, PRDX2, PRELID1, PRICKLE1, PRKACB, PRKAR1A, PRKAR1B, PRKAR2A, PRKCE, PRKDC, PRKN, PRMT6, PRMT9, PROK2, PRPF3, PRPF39, PRPF40B, PRR18, PRRT3, PSAT1, PSIP1, PSMB3, PSME4, PTBP2, PTCH2, PTEN, PTGFRN, PTGIS, PTMA, PTN, PTPA, PTPN11, PTPRZ1, PUS3, PUS7, PVALB, PWWP2A, QDPR, QKI, QNG1, RAB11FIP4, RAB11FIP5, RAB2A, RAB31, RAB3GAP1, RAB3GAP2, RAB43, RAB6B, RABEPK, RABIF, RAD1, RAD17, RANBP2, RANBP3L, RAP2A, RAPGEF4, RASAL3, RASGEF1A, RASGEF1B, RASGRP1, RASL10B, RASSF5, RB1CC1, RBBP6, RBFOX3, RBM25, RBM26, RBM3, RBM33, RBM39, RBM5, RBM6, RBSN, RCBTB1, RCC2, REEP1, RELB, RELN, RESP18, REST, REV1, REV3L, RFX1, RGMB, RGS3, RGS4, RHPN1, RIC1, RIF1, RIMS3, RIPOR2, RLF, RMND5A, RNF11, RNF111, RNF113A, RNF141, RNF144B, RNF157, RNF19A, RNF38, RNF4, ROCK1, RPAP3, RPF2, RPGR, RPGRIP1L, RPH3A, RPL17-C18orf32, RPL7L1, RPRD1A, RPS13, RPS3A, RPS6, RPS6KA6, RPS6KB2, RREB1, RRP36, RSBN1, RSF1, RSRC2, RTKN, RTL6, RUSC2, RXRA, RYR1, RYR3, S100A13, S100A9, S1PR2, S1PR5, SACM1L, SACS, SAFB2, SAMD5, SAMD9L, SAMHD1, SAXO6, SBF1, SBF2, SBK1, SCAMP5, SCARB2, SCD, SCMH1, SCN1A, SCN1B, SCN2B, SCN3A, SCN9A, SCO1, SCRT1, SCYL2, SDCBP2, SDR9C7, SEC14L4, SEC22C, SEL1L3, SELENOP, SEMA4D, SEMA5B, SEMA7A, SENP2, SEPTIN3, SEPTIN9, SERINC5, SETD2, SETX, SF3B1, SFXN5, SGPP2, SH3BGRL2, SH3GL2, SHC3, SHC4, SHISAL2B, SHOC2, SHPRH, SIK3, SLC12A7, SLC13A5, SLC16A11, SLC1A3, SLC24A3, SLC25A23, SLC2A1, SLC35A2, SLC35A4, SLC35C1, SLC35E1, SLC35F4, SLC36A1, SLC36A4, SLC38A5, SLC39A10, SLC39A7, SLC45A4, SLC48A1, SLC4A10, SLC4A4, SLC6A17, SLC6A6, SLC7A5, SLC7A6, SLC9A2, SLF2, SLX4IP, SMARCAD1, SMC3, SMC6, SMCHD1, SMG5, SMOX, SMPD1, SNAPC5, SNCG, SNN, SNX10, SNX27, SNX4, SOAT1, SOBP, SOD2, SORBS2, SORT1, SOX10, SOX5, SPG11, SPHK1, SPIN1, SPOCK1, SPOCK2, SPRED1, SPRING1, SPRY4, SPTBN1, SPTY2D1, SRCIN1, SRP19, SRPRB, SRRM1, SRSF11, SRSF6, SSB, SST, SSTR1, ST3GAL1, ST3GAL2, ST3GAL3, ST3GAL4, STAC2, STAG2, STARD4, STK11, STK3, STK38, STRADA, STRBP, STRIP1, STRN3, STX16, STXBP1, SUGP2, SULF2, SULT4A1, SUSD1, SUSD6, SVBP, SVIP, SVOP, SYNE4, SYNGR1, SYNPO, SYP, SYT11, SYT2, SYT9, SYTL5, TAF1D, TAGLN3, TANGO2, TASOR, TASOR2, TBC1D13, TBC1D15, TBC1D22B, TBX5, TCERG1, TCF25, TCTA, TDP2, TEAD3, TENT5B, TERB1, TFE3, TGDS, TGFA, THADA, THBS2, THBS3, THOC1, THTPA, THY1, TIMP1, TIMP2, TINF2, TLE5, TLK2, TM9SF3, TMBIM6, TMCC2, TMEM100, TMEM119, TMEM121B, TMEM132B, TMEM151B, TMEM167B, TMEM168, TMEM214, TMEM250, TMEM278, TMEM33, TMEM50B, TMEM67, TMOD2, TMX2, TNFRSF11A, TNNT2, TNR, TNRC6A, TOGARAM1, TOLLIP, TOM1L2, TOMM34, TOMM40, TOMM40L, TOPORS, TOR4A, TP53INP2, TPD52L3, TPH1, TPP2, TPPP, TRA2A, TRAFD1, TRAK2, TRANK1, TRAPPC9, TRDN, TRIB3, TRMT11, TRNP1, TRO, TRUB2, TSEN2, TSGA10, TSNAX, TSPAN14, TSPAN17, TSPAN4, TSPAN5, TSPO, TSPYL4, TTBK1, TTC14, TTC8, TTR, TTYH2, TUBA1B, TUBA4A, TUFT1, TUT4, TVP23A, TWIST1, TXNRD1, TYRO3, U2SURP, UBA2, UBA6, UBE2H, UBE2Z, UBE3B, UBL4A, UBL7, UBN2, UBQLN1, UBR5, UEVLD, UHMK1, UNC119, UNC5B, UNC79, UPF2, UPF3B, UQCC1, UQCC4, UQCRC2, USHBP1, USP2, USP22, USP24, USP28, USP33, USP34, USP40, USP45, VAMP1, VIPR1, VPS37D, VPS50, VSTM2B, VTI1A, VWA1, VWA3A, VWF, WARS1, WASF2, WASF3, WDR13, WDR17, WDR27, WDR82, WDR93, WNK3, WNT10A, WSB1, WSB2, XDH, XKR8, XPR1, YEATS2, YIPF6, YTHDF3, ZBTB11, ZBTB21, ZBTB4, ZBTB5, ZBTB9, ZC3H13, ZC3H6, ZC3H7A, ZC3HAV1L, ZCCHC10, ZCCHC7, ZDHHC20, ZDHHC9, ZEB1, ZFHX2, ZFHX4, ZHX3, ZIC3, ZKSCAN7, ZMAT1, ZMYM1, ZMYM3, ZMYM5, ZMYM6, ZNF101, ZNF106, ZNF12, ZNF182, ZNF202, ZNF226, ZNF23, ZNF248, ZNF292, ZNF318, ZNF319, ZNF329, ZNF34, ZNF354B, ZNF397, ZNF426, ZNF429, ZNF454, ZNF470, ZNF488, ZNF511, ZNF518A, ZNF638, ZNF648, ZNF667, ZNF81, ZNF845, ZNF850, ZNRD2, ZNRF1, ZSCAN20, ZSCAN26, ZSWIM3, ZWINT, ZXDC
Column: 41386_2021_1027_MOESM3_ESM.xlsx-NAc_core-Unnamed_3
Caption: 1070 DE genes (p < 0.05) in NAc core, shell, and VTA, respectively (Table **S5**)  Supplementary Table 5

Genes (313): ABHD3, ACOT12, ADRA2A, AGRN, ALDH1L1, ANKDD1B, ANKRA2, ANKRD1, ANKRD11, ANKRD28, ANO2, AOX1, AP1S3, AP2B1, AQP4, ARGLU1, ARHGAP23, ARSA, ARSL, ASF1A, BASP1, BBOX1, BCAN, BEST3, BLOC1S3, BMS1, BTBD16, BTBD2, C10orf53, C12orf57, C1GALT1, C1orf87, C4orf50, C9orf78, CACNG3, CALB1, CBR1, CC2D2A, CCAR1, CCDC116, CCDC142, CCDC177, CCDC39, CCHCR1, CD300LF, CDNF, CEBPD, CELSR1, CENPP, CEP290, CFAP65, CHADL, CHFR, CHKA, CHRNB2, CLCF1, CLEC2D, CLK1, CLSTN2, CNKSR1, COL17A1, CPNE7, CRYAB, CSPP1, CSTF3, CTF1, CTTN, CUX2, CWF19L1, CXCR1, DENND2A, DERL2, DHX36, DKC1, DNAH1, DOCK8, DRC3, ECHS1, EDEM1, EFNA3, EHD1, EIF3A, EIF3H, EIF4EBP2, EIF4G3, EIF5B, EML4, ENTPD7, ESR1, ESYT3, EXOC3L2, EXTL3, FAM114A2, FAM227A, FANCC, FBXO8, FIRRM, FLNB, FOXO6, FOXP4, FRZB, FSTL4, FTSJ1, GABRA3, GALNT17, GARNL3, GFRA3, GINS1, GLMN, GOLGA5, GPD1, GPR156, GRIA1, GRIA2, GYS2, HECW1, HES1, HFM1, HIC1, HIF3A, HLA-DMA, HNRNPU, HOOK1, HOOK2, HTATSF1, HYCC2, IGF2, IGFN1, IL1R1, IL2RB, INPP5F, INVS, ITPKB, JPH1, KCNAB2, KCNG1, KCNG2, KCNK16, KCTD20, KDM1B, KDM6A, KLHDC4, KMT2E, LAMP5, LFNG, LIN9, LMO7, LONRF3, LRFN1, LRG1, LSS, MAGEA10, MAGIX, MAN2B1, MAP3K19, MARCHF5, MATR3, MBNL2, MCM10, MCMDC2, MDN1, MEPE, MGAT3, MGRN1, MIF, MOCOS, MRGBP, MRI1, MSI1, MTG1, N4BP3, NAA16, NAF1, NANS, NCF1, NDRG3, NFIC, NFKBIL1, NLGN1, NME9, NOL4L, NPAT, NPPC, OMD, OSGEP, PARD3B, PCDH1, PCM1, PCYOX1L, PDCD5, PDXK, PHACTR4, PIGG, PLAC8, PLAGL1, PLAUR, PLK5, PNISR, PNMA8B, PPIP5K2, PRDM12, PRKCB, PRKCE, PRPF39, PSME4, PTPRZ1, PUM3, RAB7B, RALGAPA1, RAP2A, RASGRP2, RASGRP4, RBM12B, RBM25, RBM26, RBM3, RBM41, RDH14, RLIM, RMI1, RNF151, ROCK1, ROMO1, RPL19, RPL32, RPS6KA6, RRAGB, RREB1, RSPH1, RUSC2, RYR1, S100A11, S100A9, SACK1F, SACS, SAMD12, SAP18, SCAMP5, SCCPDH, SCN1A, SCN3A, SDR42E1, SDSL, SELENOK, SERTAD1, SFMBT2, SHPRH, SLA, SLC11A1, SLC25A33, SLC36A1, SLC38A4, SLC40A1, SLC47A1, SLC6A3, SLF2, SNIP1, SNRPF, SNX4, SNX8, SPAG6, SPARCL1, SPATA46, SPOCK2, SPRN, SPRY4, SPSB2, SRPK3, SRPX, STON2, STX2, SYTL2, TAF1D, TAGLN3, TBXT, TECTA, TEKTIP1, THOC1, TIMM17B, TMEM198, TMEM50B, TNNT1, TNR, TPI1, TRAM2, TRANK1, TRIM72, TRIP6, TRNP1, TSC22D2, TSC22D4, TTC14, TTR, TXNIP, USP43, UXT, VBP1, VWA5A, WDR77, WDTC1, WNK3, WSB1, ZBTB42, ZC3H6, ZFAND2B, ZNF182, ZNF292, ZNF34, ZNF383, ZNF638, ZNF845, ZNF850, ZSCAN26
Column: 41386_2021_1027_MOESM3_ESM.xlsx-NAc_shell-Unnamed_3
Caption: 1070 DE genes (p < 0.05) in NAc core, shell, and VTA, respectively (Table **S5**)  Supplementary Table 5

Genes (957): AARS1, AASDH, ABCC1, ABCC3, ABCC4, ABHD2, ABHD8, ABL1, ACAD8, ACAT2, ACE, ACOT7, ACOT8, ACSL4, ACSM5, ACTN1, ACTR6, ACYP2, ADAMTS1, ADAMTS10, ADAMTS2, ADCY6, ADCYAP1, ADGRA2, ADK, ADRA2B, AGPAT2, AGPAT4, AGTPBP1, AHDC1, AIFM3, AIMP2, AJAP1, AKAP12, AKAP13, AKAP8L, AKNA, ALAS2, ALDH18A1, ALS2CL, ANKRD27, ANKRD34B, ANKZF1, ANO1, ANO6, ANTXR1, ANTXR2, AOC3, AP1S2, AP3S1, AP4M1, APBB1, AQP11, ARAP1, ARHGEF1, ARHGEF12, ARHGEF40, ARID1A, ARID3A, ARL4A, ARL6IP4, ARMCX1, ARSG, ART4, ASAH1, ASAP3, ASIC4, ASPHD1, ASPNAT, ATCAY, ATP11A, ATP2B3, ATP6V0A2, ATP6V1A, ATP6V1B2, ATP6V1E1, ATP6V1G2, ATP6V1H, B4GALT1, B9D1, BAHCC1, BAZ2A, BCAT1, BCHE, BCL9L, BDKRB2, BICRA, BLTP1, BMAL2, BMERB1, BMP1, BRDT, BRINP3, BRPF3, BSCL2, BTBD1, BTBD19, BTBD7, C12orf43, C15orf61, C1QL2, C1QL4, C1QTNF4, CAB39, CABCOCO1, CABP1, CACNG2, CADPS2, CAMSAP2, CARMIL2, CASK, CBLN1, CCDC102A, CCDC148, CCDC28A, CCDC40, CCDC9, CCDC92, CCDC9B, CCM2, CCNDBP1, CCNT1, CCT8, CD164L2, CD8A, CD9, CDH23, CDH5, CDH8, CDK1, CDK2, CDKL2, CDKN1A, CEBPB, CEND1, CEP164, CEP19, CEP43, CEP83, CERT1, CFAP100, CFAP300, CFAP99, CGNL1, CGREF1, CHAC1, CHCHD5, CHGA, CHGB, CHMP2B, CHST2, CIBAR1, CIRBP, CITED1, CLDN2, CLEC2L, CLIC6, CLMN, CLSTN2, CLTC, CMAS, CNOT12, CNOT6, CNPY1, CNST, CNTROB, COL11A2, COL15A1, COL16A1, COL23A1, COL27A1, COL4A1, COL4A2, COL6A1, COL8A1, COPS2, COX8C, CPLX1, CPS1, CPTP, CRABP1, CRABP2, CRAMP1, CRB3, CREBZF, CRHR2, CROCC, CRTC2, CRTC3, CSDC2, CTDSP2, CTSC, CTTN, CUL3, CUX2, CXXC4, CYC1, CYCS, CYGB, CYP4F8, CYP51A1, DAO, DDC, DDX1, DDX10, DDX39B, DENND4B, DEXI, DHCR24, DHH, DIPK1B, DISP1, DISP3, DKK3, DLD, DMGDH, DMPK, DMXL2, DNAH2, DNAI3, DNAJC2, DNAJC21, DNMBP, DNMT3A, DOCK6, DOK5, DOT1L, DQX1, DRC1, DRC9, DSG2, DTNBP1, DUSP4, DVL2, DYNC1I1, DYNLT3, DYSF, EBF1, EDA, EEF2K, EFCAB10, EGLN3, EIF3J, EIF5A2, ELAVL2, ELAVL4, ELMO3, EML3, EN2, ENHO, ENO2, ENTPD3, EPB41, EPDR1, EPHA5, EPHA8, EPS8L2, ERICH2, ERLIN2, ESRRG, ETV5, F11R, F8, FAIM2, FAM107A, FAM131C, FAN1, FBF1, FBN1, FBRSL1, FBXL15, FBXO2, FGF12, FGF9, FH, FHIP2A, FHL3, FHOD3, FKBP10, FKBP1B, FKBP3, FLNB, FLNC, FLT3LG, FOXA2, FOXJ2, FOXK1, FRAS1, FREM2, FSCN2, FSTL1, FUNDC1, FURIN, FUT7, FXN, FZD6, FZD7, GABRA1, GAD1, GALNT7, GALNT9, GAMT, GANAB, GAPDH, GARS1, GAS2, GAS6, GATA3, GCN1, GDAP1, GIGYF1, GINS1, GLB1L, GLI3, GLIS1, GLIS2, GLMP, GLS2, GLT1D1, GNAT2, GOLGA7B, GOT2, GPR137, GREM2, GRIA3, GRIA4, GRINA, GRM8, GSE1, GTF2IRD1, GTF3C2, GTSE1, HCRTR1, HDAC4, HDAC7, HEATR6, HEBP2, HECTD4, HEG1, HES1, HIBCH, HIPK1, HLF, HMGA1, HMGCS1, HMGN5, HPF1, HS3ST5, HSPA12A, HSPA8, HSPD1, HSPG2, HTRA1, HUWE1, IDH3A, IDUA, IFI35, IFT140, IFT172, IGF2R, IGFBP3, IGFBPL1, IKBKE, IL17RD, IL18BP, IL1R1, INA, INF2, INHBB, INPPL1, INSIG1, INTU, IQCE, IQGAP1, ISCA1, ISCU, ITGA11, ITGAX, ITPRIPL1, JAKMIP2, JCAD, KATNIP, KCNC2, KCND3, KCNE5, KCNIP4, KCNJ11, KCNQ1, KCNS3, KCNT1, KCTD9, KDM6B, KHSRP, KIAA0408, KIF5B, KIFAP3, KIRREL1, KITLG, KL, KLF10, KLF2, KLHDC8A, KMT2B, KRT77, KTN1, L3MBTL2, LAMA3, LAMC1, LARGE2, LCN2, LDB1, LENG8, LGI1, LGR4, LIN7B, LINGO4, LLGL2, LNX1, LONRF1, LONRF3, LPL, LRCH4, LRG1, LRP6, LRRC20, LRRC23, LRRC34, LRRC49, LSM1, LTBP4, LURAP1L, LYNX1, MAGEA10, MAGEE1, MAK, MAL2, MAP2K3, MAP6, MAP7D2, MAP9, MAPK13, MAPK4, MAPK8IP2, MAPKBP1, MARCO, MAST4, MATN2, MATR3, MAU2, MBD6, MBLAC2, MDFIC, MDH1, MDH2, MDM2, MDM4, MED12L, MED22, MEGF6, MEGF8, METAP2, METTL25B, MGST3, MICAL2, MIIP, MIMS1, MKKS, MKNK2, MLEC, MLF1, MLLT11, MMP14, MMRN2, MNS1, MOAP1, MOCOS, MOSPD1, MPC1, MRC2, MRPL47, MRPL50, MRPS35, MSANTD4, MT3, MTHFR, MTMR7, MVD, MVP, MYADM, MYH9, MYO7A, MYO9B, MYPOP, N4BP3, NAA15, NARS1, NAV1, NAV2, NBEAL2, NCALD, NCAPD3, NCDN, NDN, NDRG4, NDUFA5, NDUFA8, NDUFAF5, NDUFB3, NDUFS2, NDUFS5, NECAB1, NECAP1, NEFL, NEFM, NEK8, NFRKB, NHSL1, NICOL1, NINL, NIPSNAP3A, NLGN1, NLRC5, NME1, NOA1, NOCT, NOL8, NOS1, NOS3, NOTCH2, NOTCH4, NOTUM, NPAT, NPHP4, NPR2, NR2E1, NR2F2, NRBP2, NRCAM, NRIP3, NRSN1, NSD3, NSF, NSG1, NT5C1A, NUP188, NWD2, NYNRIN, ODAD1, ODAD4, OLA1, OLFM3, OLFM4, OPLAH, OSBPL3, OTUD3, OTX2, OXCT1, PAFAH1B1, PAK4, PAQR4, PAQR5, PARD6A, PARM1, PARP10, PARP12, PARP14, PBX3, PBXIP1, PCM1, PCNX1, PDE1A, PDE6G, PDPK1, PDZD2, PDZD8, PEAR1, PER1, PER2, PER3, PFKM, PGAP6, PGM2L1, PGP, PGPEP1, PGS1, PHOSPHO1, PHYHIP, PHYHIPL, PIAS3, PIEZO1, PIM2, PIN1, PITPNM3, PJA1, PKD1, PKDCC, PLA2G5, PLCB1, PLCH2, PLCL2, PLD3, PLEC, PLEKHG2, PLK5, PLPBP, PLS3, PLXNB1, PLXNB2, PLXND1, PMS1, PNLIP, PNPLA8, PODXL, POLE3, POLR2A, PPARA, PPCS, PPME1, PPP1R13B, PPP1R13L, PPP1R1C, PPP2R1A, PPP2R2B, PPP2R2D, PPT2, PRDM11, PRKCD, PRKN, PROCR, PROSER1, PRPH, PRPS2, PSMB7, PSMC5, PSMC6, PSMD12, PTCHD1, PTGFRN, PTGIS, PTPN14, PTPN18, PTPRD, PTPRF, PTPRU, PTPRZ1, PVALB, PXDN, PXN, PXYLP1, QSOX2, QTGAL, RAB11FIP1, RAB36, RAB3A, RAB43, RAB5A, RAB9B, RABEP1, RAD9A, RALYL, RANBP6, RAP1A, RAP2C, RAPGEF3, RARA, RARG, RASA1, RASL10B, RASSF4, RBM11, RBM20, RBM41, REEP1, RELL2, RELN, RFX1, RGCC, RGL2, RHOF, RITA1, RND2, RNF213, RNF5, RNMT, ROBO2, ROCK1, RPAP1, RPL13, RPP25, RPS6KA6, RRAGC, RREB1, RRP1B, RSPH9, RTCA, RTN2, RTN3, RTN4, RUNDC3A, RUNDC3B, RUNX2, S100A9, SACM1L, SACS, SAMM50, SBNO2, SCAI, SCAND3, SCAPER, SCARA3, SCCPDH, SCG3, SCN1B, SCUBE3, SEC16A, SEMA3D, SEMA4C, SENP1, SEPTIN7, SEPTIN9, SETD1A, SETD5, SFMBT1, SFT2D2, SFXN1, SH3BP4, SH3D19, SIPA1, SIPA1L3, SLAMF9, SLC12A4, SLC12A7, SLC16A13, SLC16A2, SLC16A8, SLC16A9, SLC18A2, SLC19A1, SLC23A2, SLC24A4, SLC25A25, SLC25A30, SLC25A46, SLC26A2, SLC27A4, SLC2A6, SLC31A1, SLC32A1, SLC38A3, SLC44A4, SLC45A1, SLC4A5, SLC50A1, SLC5A6, SLC7A8, SLC9D1, SLCO4A1, SLIT3, SLX4, SMAD3, SMAP2, SMARCA5, SMARCD2, SMCO3, SMIM12, SMOC1, SMYD2, SNAI1, SNAP25, SNAP91, SNCA, SNCB, SNCG, SNIP1, SNRPN, SOD3, SORBS3, SOSTDC1, SP1, SPAG1, SPAG4, SPEN, SPMIP6, SPRTN, SPRYD7, SQLE, SRD5A1, SRP54, SRRM4, STEEP1, STK36, STK38, STMN2, STMN3, STPG1, STRBP, STRIP2, STT3A, STXBP1, SUCLA2, SULT4A1, SUSD6, SV2A, SVIL, SYNGAP1, SYNJ1, SYNPO2L, SYT1, SYT12, SYT13, SYTL2, SZT2, TAF4B, TAFA2, TAGLN3, TAMALIN, TANGO2, TAP1, TAPBPL, TASOR2, TBCC, TC2N, TCIRG1, TECTA, TENM3, TENM4, TENT5A, TEP1, TET3, TGFB1, TGFB3, TGFBR3, THAP12, THBS1, THEM6, THYN1, TIGAR, TIMELESS, TIMM22, TIMM9, TIMP2, TIMP3, TJP3, TLCD3B, TLK2, TMEM125, TMEM164, TMEM178A, TMEM200A, TMEM207, TMEM229B, TMEM240, TMEM50B, TMEM72, TNFRSF1B, TNNC2, TNRC18, TNS1, TNS2, TOP3B, TOR1AIP2, TP53, TPGS2, TPI1, TPP1, TPPP3, TRAPPC9, TRIL, TRIM39, TRIM63, TRPM3, TRPV4, TSHZ2, TSKS, TSKU, TSPAN17, TSPAN18, TSPOAP1, TTC24, TTC28, TTC39A, TTC7A, TTLL4, TTR, TUBA1B, TUBA4A, TUBB, TUBB2A, TWSG1, TXLNA, UBA6, UBA7, UBC, UBE2QL1, UBLCP1, UBR2, UBR4, UBXN10, UBXN11, UCHL1, UCHL5, UFSP1, UGGT1, UNK, UQCRC2, USP14, USP16, USP5, VAMP1, VDAC3, VEGFA, VPS11, VPS35, VPS41, VSNL1, VWA5B1, VWF, WASF2, WDFY3, WDR19, WDR54, WDR7, WFIKKN2, WIPF3, WNT4, WWC1, XRN1, YAE1, YBX1, YEATS2, YWHAB, YWHAG, YWHAH, ZBTB16, ZBTB40, ZC3H15, ZCCHC8, ZFP36, ZFP36L1, ZIC1, ZIC2, ZMYND10, ZNF121, ZNF142, ZNF182, ZNF236, ZNF384, ZNF446, ZNF638, ZNF641, ZNF646, ZNF687, ZNF711, ZNF780A, ZNF804A, ZNF850, ZZEF1
Column: 41386_2021_1027_MOESM3_ESM.xlsx-VTA-Unnamed_3
Caption: 1070 DE genes (p < 0.05) in NAc core, shell, and VTA, respectively (Table **S5**)  Supplementary Table 5

Genes (35): ACSS1, ADAMTS7, BRI3, BTBD3, C17orf75, C2orf69, CA10, CC2D2A, CTNNA2, CTTNBP2, FAM163A, FAM168A, FBXL17, GOLGA3, HIC1, ISYNA1, KCNJ3, KLHDC8B, KLHL20, MCTP1, MDK, MYO1D, NRXN1, PCDH9, QKI, RBM5, REV3L, RFC1, SLC4A1AP, SNRPA, TNR, WASF3, ZBTB4, ZC3H6, ZNF513
Column: 41386_2021_1027_MOESM4_ESM.xlsx-Table_S3-Unnamed_4
Caption: expression fold changes associated with NIC SST were small (<2-fold) (Fig. 2C and Fig. **S3**)  Supplementary Tables 3,4,6-13

Genes (106): ABCC6, ADAMTS10, ADAMTS15, AIFM3, AJUBA, ANXA1, ARMCX3, ARMCX4, ASGR2, ATP2B3, ATP5MK, ATP6V0E1, BRINP3, BST2, BTBD3, CA10, CALM1, CALR, CAMK1D, CHRM3, CMTM3, COL4A6, COPG2, COPZ2, CTNNA2, DHRS3, DLG2, DOCK6, DOCK8, ECE1, EFEMP2, EIF4EBP1, FAM50A, FCER1G, FCGRT, FGF12, FMO1, GNG11, GPATCH11, HIC1, HSPA8, IARS2, ID3, IKBKE, IP6K2, JAZF1, LAMA5, LOXL3, LYL1, MAPK9, MEGF6, MYT1L, NBL1, NID2, NINL, NUDCD1, ORAI3, PGGHG, PLOD1, PLSCR1, PRKAB1, PROX1, PSTPIP1, RAB3C, RAB6A, RAI2, RARG, RBPMS2, RPLP1, RRAD, RUFY3, SCHIP1, SCN8A, SHISA3, SIX5, SLC12A4, SLC18A3, SLC1A2, SLC6A5, SLC7A14, SMARCC1, SPC24, SSC5D, ST8SIA3, STAB1, STOX2, SURF4, SYN2, TARS3, TBCCD1, TBX6, TCF3, TCF7L1, TMEM140, TMEM150A, TMEM200B, TMEM51, TMEM86A, TPCN1, TSPAN4, TYROBP, UBE2U, VANGL1, VSTM4, XIRP1, ZFP36L2
Column: 41386_2021_1027_MOESM4_ESM.xlsx-Table_S4-Unnamed_1
Caption: expression fold changes associated with NIC SST were small (<2-fold) (Fig. 2C and Fig. **S3**)  Supplementary Tables 3,4,6-13

Paper: PMC8358005 (part 2 of 4)
